Paper: PMC10081825
Gene lists read by software from the paper's tables and supplementary files (Rummagene). Names were converted to human gene symbols, whatever the organism studied; row order is not kept.

Column: v1.xml-Table_1-Gene_mutation
Genes (12): ALK, BRAF, CBL, FLT3, HRAS, KRAS, NF1, NRAS, PDGFRA, PIK3CA, PTPN11, RRAS
